Paper: PMC4067740
Gene lists read by software from the paper's tables and supplementary files (Rummagene). Names were converted to human gene symbols, whatever the organism studied; row order is not kept.

Column: 1471-2229-14-137-S5.xlsx-Table-Cluster
Caption: indicated by Additional file 1: Table S1, Additional file 4: Table S2, Additional file **5**  Additional file 5: Table S3Volatile QTL detected for the ‘MxR_01’ map. For each QTL, the annotation of the volatile it controls (Nº, Name, Cluster according to Figure 2 and Family), the location (EJ or AA), the linkage group (LG), the position in cM (Position), the likelihood of odds (LOD), the additive effect (Additive), the proportion of the phenotypic variance explained (R2) and the 2-LOD confidence interval are shown. All the QTL shown are significant as assessed by a 1000-permutation test at α = 0.05  Click here for file
Genes (7): C12orf57, C2, C3, C4A, C5, C7, C9

Column: 1471-2229-14-137-S4.xlsx-Table-Cluster
Caption: A total of 81 volatiles were profiled (Additional file **4**)  Additional file 4: Table S2Volatiles analyzed in this study. For each volatile, the cluster (C1-C12) where the compound was found in the HCA (Figure 2) is shown. Cluster 5 is divided into three sub-clusters indicated with the letters a, b, and c. The volatile number (Nº) indicates the compound position in the HCA. For each compound, the cas number and an identification code (id) is given that is formed by the ion used for quantification and the retention time (given in scan number) where the peak was found. Compounds identified by comparing their retention time to authentic standards are highlighted in bold letters. n.a. = not assigned. Family indicates the biosynthetic origin or chemical nature of the volatile. un. = unknown. The Pearson correlation coefficients of volatile levels between the EJ and AA locations are indicated (corr_EJ-AA). * and ** indicate that the correlation is significant at α = 0.05 and α = 0.01, respectively. Shaded correlation coefficients indicate that stable QTL for those volatiles were found  Click here for file
Genes (8): C12orf57, C2, C3, C4A, C5, C6, C7, C9
